Paper: PMC12301456
Gene lists read by software from the paper's tables and supplementary files (Rummagene). Names were converted to human gene symbols, whatever the organism studied; row order is not kept.

Column: 41392_2025_2317_MOESM3_ESM.xlsx-Sheet1-symbol
Genes (1164): SH3YL1, TNFRSF1B, RAB13, EIF2AK1, GOLGA6L9, FBXL17, RPL19, PCBD1, ZKSCAN7, TM4SF1, ITPKB, AKIRIN2, SLC2A1, IL4R, GNAS, SUPT4H1, INSM1, NDUFS2, RGS11, GM2A, OR2D2, VWA3A, SF3A3, GDE1, SLCO4A1, ILF2, PHAF1, GLUD1, VASN, STX3, SSU72, SPR, NOTCH2, LRRC27, DPYSL5, EIF4A2, TSR2, PFN1, ZNF233, USHBP1, RANBP10, ISG20, KNCN, USP39, INAFM2, PLTP, TNFRSF13C, ATP2C2, ZNF605, SUCLG1, MCF2L, HIC1, MKRN2, SP1, ADCK5, GSPT1, PTDSS1, DPYS, OGA, FGR, ZDHHC3, DDX1, MT1A, ADCY8, STAT3, TTBK2, CHST3, CHDH, ERI2, TRAPPC2, RELT, PCNT, ATP1A1, FLOT1, UBE2R2, STK36, BFAR, RAB33A, CCT3, C1QBP, PRMT2IP, RELL1, EVA1C, FAM168B, CD82, GNA12, EIF4B, DAZAP2, ZBTB48, GRPEL1, SERTAD1, OSMR, SAE1, RANBP9, PECAM1, ITGB4, CPEB2, CCNT1, STAU1, ALG2, ACSL1, ANKRD44, YWHAH, CC2D1B, DMAC2, STX5, HSDL2, MKRN1, ANXA2, DSTYK, CUTA, TTC32, ADIPOR2, CSNK2A2, BHLHE40, NEIL2, CRISPLD1, MPPED2, COLGALT1, FES, UBE2H, CHI3L1, CASS4, FASTKD4, CTSB, GNG12, NGDN, SCARA3, ZNF572, TAOK2, UBE3C, EMC7, ZHX2, CNPPD1, PKM, PRDX6, ATXN7L3B, CNTRL, SDHA, IFFO2, COX4I1, FAM234B, SLC6A8, NOS3, COPA, ERBB2, GNAI2, SF3B3, CEP164, FBXL6, SACK1G, CSNK1A1, PFDN2, SLC13A5, PRR13, POPDC3, PCCA, IRS2, DHRS13, DNAH2, SEC63, PLIN2, HNRNPF, MGST1, RGS9BP, ZNF202, DYNLRB1, PDZD7, SPSB1, NIN, MYC, NGFR, FGF2, FRAT2, SECTM1, MGAT5, ABCG2, S100A6, FAM181B, PLEKHG1, MPZL2, BAG3, DUSP5, TRIM44, UBAC2, EDN1, DCTN2, PARP8, BAZ1A, PHTF1, MRPL45, PPA1, FKBP10, PPP1R13L, ACOX1, FEM1B, CD44, RNF207, PAK1, STOM, ABCC10, ATF7IP2, VASP, TRDMT1, C11orf96, TRAPPC3, SOD2, RPL5, TSC22D1, TMEM167B, KRABD4, ENTREP1, GNL2, TPM4, CDAN1, HS1BP3, ADAMTSL2, COASY, SUGP2, PTTG1IP, MNMIP1, SESN2, TPST1, IST1, MANF, CRYAB, USP6NL, MVP, DNAAF1, KLHDC9, ZNF773, SESTD1, ALDH1L1, LRRC8A, PIK3IP1, PSAP, BCL2L13, PGK1, RPS3, ITIH5, PRCP, JAK3, SPICE1, CRY2, SDF2, PDLIM4, CALCOCO2, MFN1, TGIF1, NDUFA2, ZBTB33, SH3BP5, GOLPH3, GCH1, ZNF283, SLC25A13, STC1, MICA, DNAH7, DCAKD, TUBA1B, BRD1, IL33R, THBD, ZPR1, P4HA2, KIAA0753, GALNT7, NEK6, CDK2, DNAJC7, NEIL1, RTN1, CDH5, SMAD4, ARRDC1, NONO, ZNF814, TBL1X, CEP295, DPY19L2, PSMB7, UBC, TMEM255A, SLC38A12, DONSON, NOXA1, BCLAF3, RPN1, MICAL1, TNS3, RACK1, THBS3, F2R, DTNA, NHERF1, SQOR, TNPO3, MID1IP1, DDX21, AQP4, THPO, NHP2, PML, ZNF276, NEO1, FAM20C, PIGU, SMAP1, NPTN, CALM1, RBFA, BCL2L1, PRC1, OSTF1, ADM, MOCS2, DHRS7, LIMD2, NFS1, SETDB1, RPL14, RBMS1, CEBPB, CLCA4, B4GAT1, NPPC, MOK, NUDCD3, GLIS3, SLC2A3, MAP3K6, EIF1, PNMA1, GNPDA2, CD63, FGF14, IFNGR2, EIF3H, PEF1, WDR82, TEAD3, FZD4, ZIC1, NES, SLC44A5, HHAT, CLU, ARRDC3, CUTC, TNFSF10, RPS8, KPNA1, AMDHD2, LRRC75B, ABCC3, GALNT10, H2AZ1, FUS, CPNE8, HYAL2, AOPEP, STEAP4, WDR7, SRP68, FAM111A, RHOB, SERINC3, IRF3, SPRYD3, ADAMTSL4, CHN1, F3, GAL3ST4, GPR4, SEMA4A, AKR1C1, SPHK1, ANKH, FTO, RPRD1B, FLCN, LYPD6B, MCM6, DCAF1, SLC39A1, WAC, PRPF8, RAF1, SETD7, C1RL, C1orf52, ITGA5, GOT2, EPHA2, TNFRSF11B, EMP3, MASP1, WASF2, DPY30, CD84, TRIM69, GFAP, DLST, POLE3, ARID3B, NAALADL2, HSPB8, AMFR, TRIM17, PMPCB, CCK, RPS6KA4, SH3BP2, PTPRB, SNU13, SLC16A3, PIP4K2C, RGL1, DENND2D, ATF6, CFAP61, ACVRL1, TRIP10, TMEM147, GPS2, KLHDC3, MRPS27, LTBR, DNAH1, ZNF662, MAFB, BTBD10, UBAP1, TRA2A, ALKBH6, HYDIN, SERPINE1, H2AZ2, CNN3, TM2D2, RABL2A, VAMP1, PIK3R3, RAC1, SERPINA3, CAPNS1, YBX2, ZNF891, CD59, ZBTB11, PHF20L1, DERL2, PIK3C2A, EME2, GPC1, PLSCR1, SERPINB9, EIF3L, ALG13, GSTO1, HMCN1, ISM1, DEDD, YAP1, CYP11A1, WDR27, MAP2K3, GRHL1, SNX9, RNF19B, DYM, CCDC61, CCL2, TMIE, C3orf70, FHL1, ATG5, EFTUD2, EI24, TNFRSF10B, HGH1, PRDX3, NDUFS3, DNAH9, RETREG2, TIAM2, GRIK1, VDR, CCDC191, ZNF26, MTMR2, LAMA3, TLE3, IPO7, ZBTB16, SNRPB, ATP5F1B, TSNAXIP1, CS, CDH18, DDX23, PLCD1, YARS1, GLIPR2, ZFR, ZNF547, RPL3, EDN3, SEMA4B, POP1, FBXW11, SERPING1, PPP2R5B, PNP, RNF167, CCDC80, CELF6, SRSF6, PSME3IP1, S1PR3, MAPK14, MT1X, MLF2, ZMAT5, MAPK10, IER5L, RBFOX1, RNF41, POLQ, RHEBL1, MAP3K14, MT1E, PHF20, NOL3, FBXO16, L3MBTL3, TSPAN7, HIPK3, PGM5, DPYSL2, FKBP5, MALSU1, NSG1, SERPINB1, DEPP1, TRIM47, GPR155, CHST6, JUN, RHOH, DUSP22, TNFRSF10A, ITGB3, PLAUR, PGAP4, PSMA7, SYNE1, ARF3, PPP2R1A, HTR1B, CORO1C, PRNP, RPL4, P2RY2, CDKL4, B4GALT1, SPIRE1, TMEM9, DDIT4, HLF, NRCAM, ANGPT2, RHOC, RPS4X, MYO5A, CHKA, PROM1, KIAA1191, SCPEP1, CD93, ERG28, RAB22A, SRPK2, MAP4, ZNF586, ALAS1, CPED1, TUBA4A, AVPI1, IRF2BPL, KIF15, AP2B1, PTPRQ, ZNF391, FXYD3, LIMK2, MLKL, LRRIQ1, TLR8, MYH15, FAM114A1, MCL1, FAM13C, PLD2, KCTD19, SNW1, SMCR8, TEF, ARCN1, C1R, TAGLN2, SLC35B1, LOXL4, RTCB, ROBO4, HIC2, SHMT1, EMC3, IL17RB, ANKRD36C, SYT13, MTURN, BMERB1, EIF3I, MTCH1, TMBIM6, IL1R1, SCAND3, PREP, B4GALT5, PLEKHA4, ABCB7, FAF1, CBLN2, UBALD2, CD9, CDKN1A, BMP2, SNAP47, NCEH1, APOLD1, PPP1R3B, CRTAP, STON2, ANXA7, TAGLN3, CGREF1, TTLL9, CELSR1, PTMA, TGFB2, FABP5, ICAM2, CYYR1, GUCD1, ZNF454, FBL, ING1, MTHFD2, ZNF69, CYC1, TMEM176B, DOCK6, FPR1, ANO6, RBM24, TSPAN5, GNA14, EIF2S2, KCNJ16, FNDC3B, RSAD2, CEBPD, ETV6, GOLGA1, ZBBX, XRCC6, ARPC2, NFYA, CD209, PSMA3, CBX1, ACTB, XRCC5, DRC4, COPZ2, PPP1R18, SALL3, KLHL2, PEBP1, CFAP58, RIMKLB, ZRANB1, TEAD4, NEK3, PPIF, ARIH1, RPL15, BUD23, CARS1, ANO1, ZNF37A, SMAD6, C1orf216, LRIG1, CCDC171, SEMA3F, EMILIN1, COPG1, LETMD1, RRBP1, SFPQ, RARRES2, RPGRIP1L, GRAMD4, KIN, DNAH10, ZNF589, SDC4, WNT5B, ZNF527, DKK3, ZNF552, RAMAC, UBB, MYDGF, TNIP2, IQANK1, EIF6, IL32, CNOT11, PUM1, ASAP3, NOD2, TGFBR3, CORO6, MIDN, CLIC1, TMEM164, IDH3B, RTTN, MPZL1, CLEC17A, THBS1, IFITM2, ASGR1, GPN2, BRF2, ZNF76, VWA7, GNPDA1, RPL7A, RFX4, GAPVD1, MAPKAPK2, DNAJA3, MFHAS1, GUSB, ETFA, TSPAN3, PHF19, DSE, TNFRSF12A, TMED5, IRAK2, WWTR1, KCNN4, FGFRL1, UBE2D3, CDCP1, TMPRSS3, SHMT2, CLBA1, MYL12A, ATG16L2, TFB2M, RNF168, SIAH2, CCDC57, RAB5B, CFL1, STRAP, SNAPC4, SMTN, PLCXD2, KIF12, FSTL1, PLPP1, SESN1, PRICKLE2, ASH2L, SHC1, IGBP1, SMU1, VNN2, KLF9, ZMAT1, CSF2RB, PRKAB2, RASL11A, PRELID1, CDK10, ACAN, IFITM3, PXN, SLC39A14, DUSP16, MUC19, RNF19A, CFAP251, PTCHD4, ZNF622, RFC2, RPL28, MRPL10, RRM1, DNMT3A, HELZ2, S100A9, TRIAP1, SLC38A7, TMEM176A, YTHDF1, ATP6V1E1, C9orf85, SLC25A12, ATP5F1A, P4HB, ACSS3, BBS1, EMX2, SANBR, TTC14, ZC3H12A, CTNNA2, SLC7A2, SSR2, BMPR1B, ADAMTS9, RIN3, COL4A1, ARRDC2, NFKB2, ERI3, ECH1, NIF3L1, TIMP1, MT1M, ALG11, WBP2, DAD1, ZNF587B, LMNA, PFKFB3, UQCC4, CARD14, SNUPN, TMEM59, TSFM, TGFB3, FAIM, PKIA, LRRC59, HIF1A, MORN1, LSAMP, RASSF4, SLX4, PDPN, NOAZFP, PRMT6, ERGIC3, MPP1, PLB1, TOR4A, HES5, CD14, RPS2, PIM1, RPL13, MAOB, ANXA3, SERPINB8, STEAP3, LRRC32, NDRG3, FCGR3B, TINF2, CCT4, KCNH5, SLC25A28, MEF2A, TNFRSF1A, MRM1, SEMA7A, TIMM23, UNG, PCDHB1, TRIR, ANGPTL4, DKC1, SDF2L1, GLRX, MSN, IQCH, DTX4, TRMT10B, UBXN1, CNOT9, SNX17, MOB3C, NDST2, MSANTD1, S100A8, IDH3G, KIAA0040, HILPDA, ACVR1B, PPP3R2, TIFA, PLSCR4, MLIP, ATP8B2, SLC43A3, LAPTM4A, C5AR1, PPP1R15B, FBXO21, S100A16, MRPL14, TMBIM1, PDE4B, ATXN7L2, RPP21, IGSF1, CCT8, ITPKC, BCL3, UBE2QL1, RBFOX2, FNIP2, RASSF1, NEK10, EREG, MPHOSPH9, ATP6V0B, NPAS4, CFAP46, RPL34, MAFF, NAA50, FUCA1, AP2S1, SMIM29, DDX24, ANKHD1-EIF4EBP3, CTNNA1, TMEM192, CADPS2, ZNF382, ARID5A, NAA40, CRIPTO, DHX15, NYAP2, FER1L5, ACTG1, SMAGP, PNMT, HBA1, KPNA2, EMG1, KIF9, S100A11, SLC11A1, BDH1, XBP1, GLYCTK, GNB1, ATP6V1G2, SYNM, RPUSD4, IFNLR1, PNMA3, ARL2, A2M, MT2A, SNX3, YBX3, CFAP74, GDI1, NDUFB11, RNF213, STX11, ASB4, HTR6, DRG1, IP6K2, ICAM1, GYG2, NVL, VILL, ITPRIP, ZNF594, ZNF211, DPP10, MSRB1, TXNDC12, RALGDS, ITM2A, KPNA4, CHRDL1, EMP1, HMGB2, HSPB1, KLHL15, RALY, LRP10, CEP78, NOL9, VMP1, MIDEAS, SOCS3, MYO1G, TNFRSF10D, RRN3, FANCA, GPM6A, THBS2, AUTS2, ABHD12, CD81, IQGAP2, DEXI, FOXO3, TNFRSF10C, APOL6, PTCH1, PIGG, FLOT2, NCK2, EARS2, SLC44A3, PPP2CB, GPRC5A, HSP90AB1, ABHD4, GBP4, ELOB, USP10, KIFBP, SLC11A2, TP53BP2, ADGRE2, RNF5, ENO1, TRAF3IP2, SH2D4A, PRPF3, NAP1L4, SBNO2, CYSTM1, NTRK2, PIRT, OXA1L, ZNF789, PISD, COL21A1, SLC38A5, NFIL3, ADH5, RAD51AP2, AKTIP, ACO2, RASL12, RPL18A, RAE1, DPEP2, BCL6, SLF1, DUS3L, TMEM245, PDLIM1, NDRG1, PTPN9, NFKBIA, RAB20, KCNE4, PPP3CC, CIB1, STARD7, PGGHG, MFAP1, C4orf50, BICDL1, AKAP10, RPL23, DCAF12, C1orf198, TRIM46, RNF4, FADD, SHB, OSBPL11, SLC25A38, ERRFI1, TAP1, ODF2L, RDH10, CRISPLD2, CNBP, GADD45A, ITPR3, NUDT16, GTF2H4, GAPDH, ALDH2, FERMT2, MST1R, TUFM, RERGL, CSRNP1, MTA2, ZFAND2A, RASD1, TYMP, YWHAE, LCMT1, NELL2, AVL9, TUBB6, FAM76A, AHCY, SUSD6, TMEM242, CD163, EIF4H, XYLB, PEAR1, METTL13, PSTPIP2, GAN, MYH9, HADHA, HBA2, RNF122, TP53, PDZD11, CHSY1, FAM43B, PTCH2, SRSF9, C2orf81, CIAPIN1, ZNF544, SEC24B, COX4I2, KPNB1, SLC9B2, PRMT7, TRIM37, GADD45B, CYP4Z1
